Gene lists read by software from the paper's tables and supplementary files (Rummagene). Names were converted to human gene symbols, whatever the organism studied; row order is not kept.

Genes (9): CPS1 ADD2 DOK5 ROBO1 HRH1 NACC2 UBE2H NONO C2orf72
Column: 13148_2023_1482_MOESM16_ESM.xlsx-Hs_CPS1_G2_7-Genomic_binding_site
Caption: their transcriptional regulation by CRISPRa (Additional file 4, 5: Fig. S4 and Additional file **16**)  Additional file 16: Data S5. Related to Figs. 3, 4, and 7. Comprehensive bioinformatic analysis of predicted potential off-targets for the ten TSGs targeted by CRISPRa technology utilizing the most active gRNAs

Paper: PMC10149030
